Paper: PMC4222669
Source: Rummagene, which extracts columns of genes from supplementary tables. Genes are given as human symbols even where the study used another organism, and not in the table's order.

Column: 1471-2458-13-1094-S2.xlsx-Additional_file_2__NCDs_sameSNP-Reported_gene
Caption: understanding the biology of NCD clusters, co-morbidities and aging processes. A recent meta-analysis of 37**2**  Additional file 2Evidence for non-random clustering of NCD-linked traits and specific pleiotropic GWAS-identified SNPs  Click here for file
Genes (432): TNFSF15 SLC17A3 MEPE CEP85L PIK3CG MOV10 SCN10A DDRGK1 HMGA2 CDK6 MYL2 TRAF3IP2 UGT1A1 CETP BRSK1 ZNF469 SH2B3 LMTK2 ADRA2A SPIB LRP1 MYLIP SLC39A8 TERT LCORL PRKAG2 SPTBN1 NOS1AP JMJD1C HHIP CARD9 TRA ZFP90 CYP4F2 DYM CXCR4 HLA-C CSK LACC1 CFI MC4R UQCC1 ZPR1 ZMIZ1 APOE NPR3 CLEC16A ZNF341 SPRY4 KCNE4 CNNM2 PLAG1 TMEM258 CHD1L TRHDE NAT2 C6orf15 KCNH2 IFT54 CAV1 PTPRD ACADM IL23A KITLG LIPC SLC45A2 EXOC2 HFE MGAT1 PSORS1C1 CLPTM1L GLIS3 GDA CDC123 ATP10A ADARB2 OR8U8 KIF21B PLPP3 GSDMB MEF2C ERBB3 LDLR HLA-DPB1 FEN1 AGXT2 CYP3A4 NEGR1 FOXL1 SLCO1B1 PLA2G7 SGCD MSRB3 DNM3 LIPG FCER1A APOA5 IL23R C3 AFF1 KCNJ11 HLA-DQB1 SLC2A9 ITGAM IGF2BP1 ALDH2 FUT2 CFH TMPRSS6 HLA-DRB1 ELMO1 CDKN2A GPAM RCL1 MAP3K1 TNFRSF1A NCAM1 BIN1 LITAF SLC22A11 ATM CCR6 TBX5 IL27 PSMG1 HDAC5 TMEM18 TNS3 DMRT1 MLXIPL EIF3H PRKCQ PAX5 APOB UST TBX3 ESR1 BET1L UBE3C SLC4A7 CD226 LEF1 GRB14 HLA-DRA GOSR2 ARSL HERC2 MUC1 BCHE SYNE1 PHLDB1 MRPS6 BLK CARMIL1 KCTD15 MFAP2 MC1R FUBP3 SLC2A2 ATG16L1 ZBTB40 CRHR1 PTPRK RPL6 MCM8 SIX1 CFAP251 DUSP10 TBKBP1 PKNOX1 OPTN IRF4 BMP7 PPARG LIPA CAMK4 ZBTB38 C1QTNF6 IL7R ENPEP IFNL3 IFIH1 SOX17 PSRC1 IL12A MYRF REL SEMA3A CFB ASAH1 MYC CD40 RPS11 RSPO3 ABCG5 IL12RB2 GPATCH2L SOX5 MACO1 TRAFD1 HNF1A ANKS1B MAP3K3 SH2B1 UIMC1 IRF5 NDRG4 ETFDH RTEL1 EBF1 ATOH7 WDR12 SLC17A1 JAG1 ARHGEF3 PROCR RNF207 GC CD58 IL12B CYP7A1 INAVA MTNR1B G6PC2 RGS1 DPP6 ADGRG6 ZSCAN25 CDKN2B IL13 PNPLA3 GCK ATG4C ADCY5 TNFRSF11A NKX3-1 CRP NAA25 JAK2 NOTCH4 HBB HNF1B IKZF4 MIA3 PEAR1 NPC1L1 ACKR1 EMSY UMOD FCGR2A SLC30A8 HTRA1 LIN28B ATP2B1 MYNN GALNT2 ERAP1 CD247 SHROOM3 TYK2 CPS1 FDFT1 TOP1 ABO ADAMTSL3 LCAT PRDM5 ST3GAL4 THRB KCNQ1 TAGAP PML MRPS22 EDNRA ZMAT4 UBE2L3 SLC22A1 GCKR TAOK1 SERINC3 FES CELSR2 PLEC BICD1 PLN HDAC4 PCSK9 SP4 CAPZB H1-3 ZNF180 ABCG2 TOMM40 AGER NFIA LPA VEGFA PHACTR1 STAT4 TOX3 ARMC2 IL2RA MAPT HMGA1 FAIM2 MTARC1 ADH1B PRKCE SPATA2 PRDX5 CTSH UBASH3A DNAH11 ADAD1 NCAN TF IL10 TNFRSF14 OSBPL7 CABLES1 PADI4 CACNA1C MSMB SORT1 SQOR CACNA1D UBASH3B TNFSF11 RPL5 MEIS1 TTC39B RAD51B CASZ1 ORMDL3 FADS2 FADS3 TSLP NECTIN2 MECOM CDKAL1 CTLA4 ZFPM2 SLC24A4 FGFR2 BACH2 LPL RAB3IL1 HECTD4 BAG6 PLA2G6 CDSN GNPDA2 PPP1R3B CHRNA3 TNFAIP3 SCARB2 HLA-B TMEM38B IL6R FGF5 OCA2 INS VKORC1 IGF2BP2 WNT10A ITPA ZNF365 BRAP HHEX PTPN2 SNCA TYR ATXN2 MAFB PLEKHA7 CACNB2 SCN5A COBLL1 DKK1 B3GNT2 FAM3C PLTP GATA2 LPP CXCL12 KCNJ2 PROX1 PRNP TCF7L2 FTO RPS6KA4 IKZF3 APOC1 IL1R2 GRAMD1B EFEMP1 NKX2-3 NSF PTPN22 HLA-DQA1 MST1 BUD13 HNF4A DOCK7 TRIB1 ICAM1 FRK NOD2 ABCA1 STBD1 HLA-DQA2 USP12 SYCP2L TFR2 SMAD7 TP63 FADS1 ADM HK1 ITPR2 IRS1 PSCA IL17REL PRKG2 HMGCR BDNF EXOC3L4 IL2RB IGF1 PLCE1 STAT3 ANGPTL3

Column: 1471-2458-13-1094-S2.xlsx-Additional_file_2__NCDs_sameSNP-Mapped_gene
Genes (327): CAPZA1 GC PSCA SCN10A PLEC NOS1AP PALB2 SPATA2 SMAD7 MYNN LMTK2 SLC4A7 HMGA2 PLEKHA7 ADH1B PLA2G7 EFEMP1 PPARG NAA25 CLEC16A BSN FANCA UST PAX5 AGER PNPLA3 HDAC5 CDC25B SHROOM3 UQCC1 CD40 ZNF101 PLCE1 BDNF LACC1 KCNQ1 CDKAL1 TYK2 RSPO3 IGF2BP1 TFR2 CDK6 LPP MFAP2 C3 ZNF341 TDRD9 TRHDE MACO1 STAT2 MYRF LDLR CETP CFB NCAM1 VKORC1 TRIM4 IL2RA NKX2-3 APOA5 TP63 ITGAM FAM47E CD226 CCDC170 RPL5 CCND3 GLIS3 APOC1 BCHE PPID MTHFR ABCG8 PRKCE CTLA4 MECOM IL13 CPS1 CARMIL1 HECTD4 DNM3 NECTIN2 NOD2 FUT2 IL23R HLA-DRA UIMC1 MAP2K5 BET1L MYLIP SLC30A8 IFIH1 MST1 FADS1 SLC22A1 HMGCR WDR12 CACNB2 PHACTR1 TOMM40 EXOC3L4 GCK MUC1 TACC3 AGXT2 ST3GAL4 CFH EXOC2 INAVA FUT6 RPS6KA4 PCIF1 MC1R HLA-B STAT3 CDK10 PTPN2 CFAP251 MTARC1 IL17REL PTPN22 CACNA1C PSORS1C1 SMARCA4 ZFP90 ADAMTSL3 CARD9 YDJC FDFT1 CSK FEN1 ALDH2 TF ATP6V1B2 GSDMB ADAD1 HLA-DPB1 ADARB2 ELMO1 TNPO3 FUBP3 IL6R IFT54 RNF207 TOP1 IL12B LPL MSMB FTO ARMC2 HNF1B DPP6 OCA2 WNT10A LDAH ATXN2 CASZ1 MEIS1 TIMD4 ABCG2 SYNE1 JMJD1C LRP1 MMEL1 PRDM5 H1-6 SP4 TBL2 SEC16B PRKAG2 NPC1L1 DMRT1 NT5C2 C11orf65 GUCY1A1 ARHGEF3 BACH2 BLK HFE MTAP TRAF1 BAZ1B RCL1 MAP3K3 ADGRG6 TRAF3IP2 FADS2 KCTD10 TNFRSF1A UBASH3A IGF2BP2 SLC2A2 OPTN FAM3C CABLES1 PCSK9 MTNR1B LIPA BAG6 SUGP1 IL7R TMEM258 GALNT13 CHRNA3 GOSR2 HPR ZMIZ1 FES TYR LIN28B CELSR2 ARHGAP42 HYKK ZMAT4 IL12RB2 PHRF1 ATG16L1 SGCD SLC22A11 TCF7L2 PLA2G6 HERC2 DOCK7 MCM8 TNFAIP3 MIA3 STAT4 PROCR SKIC2 HNF4A RASIP1 SLC17A1 PKNOX1 ICAM1 CYP4F2 DNAH11 MOV10 PLPP3 BUD13 FCGR2A CAV1 NUTF2 ZNF365 RPS11 SLC45A2 KITLG SLC39A8 PADI4 BRSK1 SH2B3 DDRGK1 FGFR2 ERBB3 ACKR1 CNOT1 PRNP GALNT2 LCORL ABO TBX5 TTC39B RAD51B SOX5 ZNF664 CD247 HHIP HNF1A TRA TERT PHLDB1 DYM BICD1 ADCY5 HK1 CAMK4 ZFPM2 CTSH MAPT SH2B1 SPIB AFF1 KCNJ11 IGF1 CACNA1D SPTBN1 BABAM1 PUS10 POU2AF3 IL10 ARMS2 EFCAB13 SNCA CD58 PTPRD PSRC1 CDC123 SCN5A CLPTM1L SEMA3A GCKR PEAR1 ABCA1 CYP1A1 HLA-DQA1 SYCP2L ZBTB38 TAGAP ANKS1B THRB CEP43 ATP2B1 FCER1A TMPRSS6 ZPR1 FRK CNNM2 SLCO1B1 APOB RTEL1 G6PC2 PLAG1 SLC2A9 MSRB3 IRF4 GPAM NSF PML

Column: 1471-2458-13-1094-S1.xls-Additional_file_1-Gene_reported
Caption: been consistently associated with one or multiple NCDs in independent populations (see Additional file **1**)  Additional file 1Evidence for pleiotropic loci identified by GWAS  Click here for file
Genes (45): IL7R HHIP CYP17A1 SNCA HLA-C PTPN2 SPATA2 IL2RA TP63 HHEX SOX17 LSP1 BARD1 CDKAL1 MAPT IL13 NAA25 HLA-DQA1 MYC NOD2 IL12B IL23R HLA-DRA ZFHX3 TOX3 TCF7L2 IL1RAP DAB2IP CLEC16A IL33 SLC30A8 LMO1 MC1R IL18R1 LRIG3 SMAD7 USP3 HLA-DQB1 ERBB3 PTPN22 PITX2 ZNF365 ESR1 TERT IGF2BP2
